Paper: PMC10798358
Gene lists read by software from the paper's tables and supplementary files (Rummagene). Names were converted to human gene symbols, whatever the organism studied; row order is not kept.

Column: ALZ-19-1383-s002.pdf-0-Biomarker
Genes (9): SFXN1, C5, FH, C4A, CFHR4, C9, C3, CFI, CR1
